Paper: PMC8059806 (part 33 of 52)
Gene lists read by software from the paper's tables and supplementary files (Rummagene). Names were converted to human gene symbols, whatever the organism studied; row order is not kept.

Column: pone.0249406.s001.xlsx-2369-Unnamed_1
Genes (964): AACS, ABAT, ABCC5, ABCC9, ABCG4, ABHD17C, ABI3BP, ABRACL, ACADM, ACBD3, ACOT13, ACP3, ACTB, ACTR2, ADAM10, ADD2, ADGRG7, ADH5, ADK, ADPGK, AEBP2, AGER, AGR2, AHCY, AHCYL2, AK5, AK9, AKIRIN1, ALDH1A1, ALDH5A1, ALG2, ALOX12, AMIGO1, AMT, ANAPC13, ANGEL2, ANK3, ANKH, ANKRD10, ANKRD28, ANKRD40, ANKRD49, ANP32A, ANXA11, ANXA4, ANXA5, ANXA8, AP1S1, AP2M1, AP3D1, APBB3, APOD, APPL2, AQP1, AQP4, ARFIP1, ARL5B, ARL6, ARL6IP6, ARLN, ARMCX3, ART1, ASB12, ASB15, ASB16, ATL1, ATOH1, ATP13A4, ATP1B4, ATP2B1, ATP6V0A2, ATP6V1D, ATP6V1E2, ATP6V1G2, ATP8B1, AZIN1, B3GALT2, B3GNT2, B3GNT3, B4GALNT1, B4GALT2, BACE1, BAG4, BAMBI, BARD1, BATF2, BAZ1B, BBOF1, BCAS1, BCDIN3D, BDH2, BEST1, BET1L, BHLHE40, BLK, BLVRA, BLVRB, BMP2, BMP2K, BMP7, BMPER, BORCS8, BTBD19, BTC, BTG2, BTN3A3, BUB3, C1QBP, C1QTNF1, C1QTNF6, C9, CA2, CA5B, CACNA1G, CALB1, CALCOCO2, CALML4, CAPN6, CARD6, CASC3, CASP3, CASP8, CASP9, CAST, CATSPERT, CAV1, CBLN3, CBLN4, CBS, CCDC120, CCDC152, CCDC24, CCDC3, CCDC32, CCER1, CCL11, CCNC, CCNG1, CCNG2, CCNI, CCR4, CD200, CD247, CD300LG, CD86, CDA, CDAN1, CDC25A, CDC25B, CDC50A, CDCA7L, CDK2AP1, CDKN2AIP, CDKN2B, CDNF, CDS2, CENPI, CENPO, CENPW, CEP120, CEP19, CERS5, CFAP97, CHD2, CHD3, CHERP, CHMP2B, CHMP4C, CHP2, CHRNA1, CHRNB1, CHST12, CHSY1, CHUK, CIAO3, CKAP2L, CLDN12, CLDN19, CLINT1, CLIP1, CLMP, CLNS1A, CLTA, CMBL, CNOT3, CNTROB, COL6A3, CORO1C, CPA3, CPEB3, CPEB4, CPNE3, CPNE8, CPPED1, CPS1, CREB3L2, CRHBP, CRHR2, CRISP3, CRP, CRYZL1, CSF3, CSPG5, CSTF1, CSTF2, CSTF2T, CTCFL, CTDSP2, CTU1, CUL2, CWC25, CX3CR1, CYCS, CYP19A1, CYP2U1, DAAM1, DAB2, DBT, DCAF12, DCAF15, DCAF6, DCDC2B, DCLK1, DCUN1D5, DDHD1, DDHD2, DDO, DDX6, DECR1, DENND10, DENND2C, DFFA, DHX16, DIAPH2, DIP2B, DIS3, DIS3L, DLX4, DMP1, DNAI1, DNAI3, DNAJC13, DNAJC16, DNAJC18, DNAJC27, DNAL1, DNMBP, DOCK5, DPF2, DPP10, DPP8, DPT, DSG1, DSN1, DUS1L, DUSP18, DUSP19, DYNLT3, E2F5, EBAG9, EBP, EBPL, ECHDC1, EDEM1, EDNRA, EFS, EGLN3, EIF2AK1, EIF2B1, EIF4A1, EIF4EBP2, ELOA, ELOC, ELOVL5, EMC2, EML4, ENDOD1, ENDOU, ENOPH1, EPM2A, EPO, EPS15, EPS8, ERCC6L2, ERLIN1, ERP44, ESAM, ESCO2, ETV1, ETV5, EXOC6, EXOSC10, EYA2, F2R, FAABTP, FAM107B, FAM117B, FAM120B, FAM120C, FAM13A, FAM13C, FAM167A, FAM177A1, FAM3C, FAM53C, FAP, FAR1, FBXO10, FBXO36, FBXO47, FBXO9, FEM1A, FGF2, FKBP5, FKRP, FLRT3, FNDC5, FNTB, FOLH1, FOXC2, FRMD4B, FRMD6, FTO, GABPB2, GABRA1, GAD1, GALNT7, GASK1B, GATA2, GATM, GBA3, GCA, GCLM, GCN1, GCNT1, GDAP1, GDI2, GEM, GFRA3, GGA3, GIMAP7, GKN1, GLCE, GLTP, GNAI2, GNAI3, GNAO1, GNB5, GNG10, GNG4, GNPTAB, GOLIM4, GOLM2, GPALPP1, GPAM, GPANK1, GPR146, GPR183, GPR52, GPR65, GPR68, GRAMD1C, GRK3, GRM7, GSE1, GSKIP, GSPT1, GSTK1, GTF2H3, GUCA2A, H2BC3, HAL, HARS2, HAS2, HDAC6, HEPACAM, HEPACAM2, HIBADH, HLTF, HNF4G, HNMT, HNRNPH3, HNRNPR, HNRNPUL1, HOXA10, HOXB2, HPCAL4, HPRT1, HSF2BP, HSPB6, HTR2A, HTR5A, HYKK, IDO1, IFIT5, IFNG, IFRD1, IFT43, IGF2BP3, IL17A, IL1B, IL33, IL36RN, IMPA1, INA, INTS4, INVS, IPO11, IPO5, IQCK, IRAK3, IRAK4, ITCH, ITGA5, JAG1, JKAMP, JPT1, KANK4, KANSL2, KCNA2, KCNJ10, KCNJ2, KCTD10, KCTD18, KCTD20, KCTD7, KCTD9, KIAA1549, KIF21A, KLF4, KLF6, KLHDC2, KLHL18, KLHL31, KMT2C, KRTAP4-7, LAMB1, LAMP2, LANCL1, LAPTM4B, LECT2, LEPROT, LHFPL2, LIF, LRATD2, LRFN5, LRP5, LRRC10, LRRC20, LRRC47, LRRC58, LRRTM2, LSM12, LYSET, MACO1, MACROH2A1, MAFF, MAGIX, MAGOHB, MAP6D1, MAPDA, MAPK8, MARCHF5, MARCHF8, MARK1, MASP2, MAT2B, MBD1, MBD5, MBNL1, MBNL2, MBP, MCL1, MCOLN2, MDFIC, ME1, MED20, MED6, MEF2A, MELK, MEN1, METAP1D, METTL15, METTL21C, MFAP1, MFAP3, MIA3, MICU2, MID1, MIER1, MKNK1, MLLT11, MLX, MOCS3, MOSMO, MOSPD2, MPZL3, MREG, MRFAP1, MRI1, MRM2, MRPL1, MRPL12, MRPL53, MRPL55, MRPS21, MRPS7, MRRF, MRS2, MSN, MSS51, MTA2, MTCH2, MTFMT, MTHFD2, MTMR3, MTMR4, MXI1, MYB, MYH10, MYLIP, MYO7A, MYOM1, NAA15, NAT1, NBEA, NCBP1, NCF2, NCKAP1L, NDUFV2, NECAP1, NEDD9, NEIL3, NEK1, NEK4, NFYA, NGFR, NKD1, NKX2-3, NMUR2, NOCT, NOD2, NOP10, NPEPPS, NQO1, NR2F2, NR4A2, NRAS, NRBF2, NRM, NSRP1, NUBPL, NUDT12, NUDT3, NUDT7, NUDT9, NUP58, NXNL2, OPA3, ORMDL1, OSBPL1A, OTUD4, OXR1, P2RY12, P2RY13, PAFAH1B2, PAH, PAIP2, PAK6, PALM2AKAP2, PARD6G, PARP14, PARP16, PAXBP1, PCDHA13, PCIF1, PCLAF, PCNP, PCSK2, PCYT1B, PDE10A, PDGFA, PDIA6, PDRG1, PDYN, PEG10, PEX7, PGAP4, PGPEP1, PGRMC1, PHF20, PHOSPHO1, PI4K2B, PID1, PIGH, PIGX, PIK3CD, PIK3CG, PIR, PITX2, PKD2, PKIB, PLA2G12A, PLAAT1, PLAC9, PLCD4, PLCXD3, PLEKHA3, PLEKHF2, PLIN1, PLXDC1, PMP22, PNMA2, PNRC2, POGZ, POLE3, POLR3A, POMP, PPARGC1A, PPIC, PPIP5K1, PPM1G, PPM1K, PPP1R10, PPP1R11, PPP1R16B, PRDM1, PRDX6, PRKACB, PRKAG1, PROS1, PRPS1, PSEN1, PSMA2, PSMC4, PSMD11, PTBP1, PTGER2, PTGER4, PTGES, PTPN1, QPCTL, QRICH1, RAB10, RAB29, RAB2A, RAB39B, RAB3GAP2, RAB8B, RABEP1, RAD1, RAD18, RAD51D, RALB, RAP1B, RAP2C, RASSF5, RASSF7, RBM14, RBM17, RBM28, RBM34, RBM46, RCBTB1, RCSD1, RDH13, RDM1, REEP1, RELCH, RELN, RERG, REXO1, RFC5, RFK, RFX7, RGN, RGS20, RGS5, RHOF, RHOG, RHOT1, RHOU, RHPN2, RMDN3, RMND1, RND1, RNF111, RNF128, RNF14, RNF144B, RNF185, RNF207, RNPS1, RO60, RPAP1, RPE65, RPL21, RPP14, RPP30, RPS6KA2, RPS6KA5, RRAGB, RRP36, RSPO3, RUNDC3B, RUNX1T1, SACM1L, SAMD10, SARM1, SBDS, SC5D, SCAND1, SCARB2, SCCPDH, SCFD2, SCN2A, SCO1, SDCBP, SEC16B, SEC24B, SEH1L, SELENOT, SEMA6D, SENP5, SEPTIN7, SEPTIN8, SERPINB2, SERPINB4, SERPINB5, SERPINB9, SERPINE1, SERPINE3, SETD6, SETD9, SETMAR, SF3B3, SFRP1, SFT2D1, SFXN2, SGCB, SGCG, SGMS1, SGPP1, SH2D4B, SH3BP4, SHD, SHOC2, SIK2, SIKE1, SIRT2, SIRT4, SLA, SLC12A1, SLC13A4, SLC14A1, SLC16A1, SLC17A5, SLC19A3, SLC25A17, SLC25A22, SLC25A24, SLC25A43, SLC25A51, SLC2A1, SLC2A3, SLC31A1, SLC38A2, SLC39A9, SLC4A9, SLC50A1, SLC6A1, SLC6A15, SLC7A8, SLC9A9, SLCO1A2, SLTM, SMAD1, SMARCA1, SMG1, SMYD1, SMYD5, SNAP23, SNX24, SOCS4, SOCS5, SORBS3, SP140L, SPART, SPATA2, SPATA20, SPATS2L, SPDEF, SPESP1, SPRYD4, SPSB1, SPTBN1, SPTLC1, SPTSSA, SPZ1, SRSF2, SRSF6, SRXN1, SS18L1, ST6GAL1, ST7L, ST8SIA6, STAT3, STK32A, STK36, STMN3, STRAP, STX17, STX6, SUGP2, SULT1E1, SULT2A1, SULT4A1, SVOP, SVOPL, SYCP3, SYK, SYNPR, SYPL1, SYT11, TAC1, TAF13, TAF8, TANK, TARS2, TBC1D19, TBC1D20, TBC1D5, TBX18, TBX20, TCAF1, TCF19, TDO2, TEAD3, TECTB, TEK, TENT4A, TEX9, TFB1M, TFE3, TGIF1, THAP10, THAP2, THEMIS, THRSP, TJP3, TKTL2, TLCD5, TLR10, TM9SF3, TMCC3, TMEM106B, TMEM117, TMEM129, TMEM139, TMEM144, TMEM170A, TMEM182, TMEM25, TMEM38B, TMEM41A, TMEM50B, TMEM68, TMEM79, TMOD1, TMT1A, TMUB2, TMX1, TNFRSF1A, TNFRSF21, TNFSF8, TNKS2, TNRC6B, TOX4, TPPP3, TRAF5, TRAIP, TRAPPC1, TRAPPC6B, TRAPPC9, TRIM49, TRIM52, TRIM6, TRIM9, TRIQK, TRMT13, TRPC6, TRPS1, TSC22D2, TSLIG3A, TSPAN2, TYK2, UBA5, UBA6, UBE2D2, UBE2L3, UBE2W, UBL3, UBN2, UBR5, UEVLD, UGT1A1, UGT8, UNC119, UNC5C, UPK1B, UQCC2, USP14, USP19, USP2, USP24, USP33, USP53, USP9Y, UTP23, VAMP3, VAV2, VAV3, VCAM1, VPS29, VPS4B, WFIKKN2, WHAMM, WIPF1, WNT3A, XPO1, YARS1, YEATS2, YES1, YIPF6, YIPF7, YWHAE, YWHAH, ZBTB21, ZCCHC10, ZCCHC12, ZCCHC3, ZFAND1, ZFP2, ZFX, ZMYND8, ZNF135, ZNF148, ZNF177, ZNF189, ZNF19, ZNF200, ZNF266, ZNF3, ZNF362, ZNF385A, ZNF420, ZNF512, ZNF527, ZNF570, ZNF674, ZNF677, ZNF7, ZNF75A, ZSCAN12

Column: pone.0249406.s001.xlsx-2369-Unnamed_2
Genes (689): ABAT, ABCA6, ABHD17B, ACBD7, ACER3, ACSS3, ACVR1, ACVR1B, ADCY7, ADGRD1, AEBP1, AEBP2, AGFG1, AGGF1, AKR1C4, AMIGO1, ANAPC16, ANGEL2, ANK3, ANKIB1, ANKRD13A, ANKRD17, ANKRD54, ANP32A, ANTXR2, APH1A, APLF, APPL2, AQP1, ARFIP2, ARL6, ARL6IP5, ARMC1, ARMC8, ARPP21, ARRB1, ASH1L, ATP1A2, ATP5F1D, ATP6V1E1, ATRAID, AURKB, AZIN1, B3GALNT2, B3GALT2, B3GALT4, B4GALT2, BAD, BAMBI, BBS9, BCL2L2, BIN1, BIN2, BNIP3L, BORCS5, BPTF, BRMS1L, C2CD3, C3AR1, CA1, CA13, CA7, CACNB3, CALCR, CALHM4, CAMKV, CAP2, CARD6, CASK, CASP8, CAT, CATSPERT, CAVIN4, CBX6, CCDC43, CCDC69, CCDC82, CCDC97, CCL22, CCL24, CCNC, CCNT1, CD151, CD33, CDC25C, CDC42BPG, CDC42EP4, CDC42SE1, CDKAL1, CDS2, CDYL, CEACAM1, CEP192, CEP290, CGN, CHCHD4, CHD5, CILP2, CKAP2L, CLCC1, CLDN12, CLDND1, CLIC2, CNDP1, COBL, COG6, COL11A1, COL5A1, COLQ, COQ4, CORO2A, CPAMD8, CPEB3, CPEB4, CPTP, CREB3L2, CREBL2, CREBZF, CRISPLD2, CRTAM, CSPG4, CSPG5, CTDNEP1, CTNND1, CUEDC1, CXCL16, CYP19A1, CYP2R1, CYP2U1, CYP51A1, DAP, DCK, DCLK1, DCTN3, DDA1, DDIT4, DDX20, DECR1, DENND10, DENND2D, DGKB, DGUOK, DHX38, DIP2B, DLX4, DMAC2L, DMBT1, DMP1, DNAH9, DNAJB14, DNAJB2, DNAJC18, DOCK8, DPM1, DRC4, DSG1, DTWD1, DUSP10, DYNC1I1, DYNLL2, EBI3, EFCAB12, EFNA3, EIF1B, EIF3B, EIF4G2, EIF4H, ELP2, ELP3, ENDOD1, ENDOU, ENHO, ENOPH1, ENPP4, EPB41L5, EPC2, EPHA4, EPHB1, EPHX2, EPM2A, EPS8L1, ERBB3, ERG, ERGIC1, ERLIN2, ETS1, EXOSC2, FAHD1, FAM124B, FAM162A, FAM168B, FAM53C, FARP1, FBXL12, FBXL16, FBXO8, FBXW4, FCSK, FEM1C, FGF12, FGF2, FGF20, FGF7, FGFR4, FIZ1, FKBP14, FLNB, FLOT1, FMO5, FMOD, FNDC5, FOS, FOSB, FOXJ1, FOXP1, FUT8, FXYD5, GABARAP, GAL3ST3, GAMT, GATA2, GCK, GDPD1, GFRA3, GIN1, GJA1, GLCE, GLG1, GLUD1, GNAT1, GNG4, GNS, GOLM2, GOSR2, GPAM, GPATCH3, GPD2, GPNMB, GPR75, GRK1, GRPEL1, GRPEL2, GSTA2, GUCY2F, H1-3, H2BC21, HACD3, HADHB, HDAC8, HDC, HDHD5, HES2, HEYL, HIF3A, HK1, HMGXB4, HNRNPUL1, HOXA9, HPCA, HPS4, HS3ST1, HYKK, HYLS1, IFIT5, IGF1, IKBKG, IL12RB1, IL12RB2, IL1RAP, IL21R, IMP3, IMPDH1, INPP1, INPP5K, IRAG1, IRF8, ITCH, ITGA3, ITK, JOSD1, JUN, KCNAB3, KCNJ10, KCNJ2, KCTD1, KCTD10, KCTD15, KCTD6, KDM6B, KIAA1143, KIF3B, KIF3C, KIRREL3, KLF4, KLF6, KLHL21, KLHL33, KLHL36, KLK7, LANCL1, LARS1, LASP1, LEPROT, LHFPL2, LHFPL4, LIG4, LIM2, LIN7C, LIX1, LMAN2L, LRP12, LRRC20, LRRC59, LRRC7, LTBP3, LUC7L3, LY9, LYVE1, LZTS2, LZTS3, MAFF, MAN1A1, MAN2C1, MAP4, MAPK8, MAT2A, MBP, MCC, MCFD2, MCL1, MCM3, MED22, MEF2A, MEPCE, MFAP3, MID1, MISO1, MLST8, MMGT1, MOB4, MPC2, MPHOSPH8, MPZL2, MPZL3, MRO, MRPS21, MRPS9, MSANTD4, MSL1, MTFR2, MTMR3, MTMR6, MTMR9, MTSS1, MTTP, MUL1, MXI1, MYBL2, MYO1F, MYO7A, MYOZ3, NAA50, NAPB, NCEH1, NDUFV3, NEB, NEU3, NFE2L1, NFS1, NKX2-2, NNAT, NOS3, NQO1, NRAS, NSRP1, NTSR2, NUDT4, NUDT7, NUDT9, NUP43, NUP58, NUSAP1, OBI1, OCIAD1, OCRL, ORC2, OTC, OXA1L, PACC1, PAFAH2, PALM2AKAP2, PAN2, PAQR4, PARD6G, PC, PCDH12, PCDHGC3, PCGF5, PCMTD1, PCP4L1, PDCD4, PDE1A, PDE7B, PDGFRL, PDLIM2, PDRG1, PEX11A, PEX12, PFN2, PGAP4, PGM2, PGM5, PGPEP1, PGRMC1, PI4K2A, PIGR, PIK3IP1, PIMREG, PKN3, PLA2R1, PLAC9, PLB1, PLCB3, PLEKHA4, PLEKHO2, PLET1, PLLP, PLPP6, PLPP7, PMP2, PNMA1, PNMA2, POGK, POLD3, POLDIP3, POMT1, POP4, PORCN, PPARGC1A, PPIE, PPIL1, PPP1R14C, PPP1R15B, PPP1R16A, PPP1R16B, PPP2CA, PPP6R1, PRDM8, PRICKLE3, PRKACB, PRKAG1, PRKCG, PRKCQ, PRKCSH, PRPF18, PRPF38A, PSME2, PTK2, PTMA, PTPRU, QRSL1, RAB11FIP2, RAB2B, RAB33B, RAB38, RAB3IP, RAB5B, RAB6B, RAB8B, RABGAP1L, RAD1, RAD51B, RAD9B, RAG2, RALGAPB, RAP1GAP, RAP2C, RASAL3, RASEF, RASGRP1, RBM19, REEP5, RETSAT, RFWD3, RFX4, RGR, RGS14, RGS7BP, RHOF, RHOJ, RIC1, RICTOR, RIMS2, RIOK3, RIPK1, RNF111, RNF13, RNF144B, RNF167, RP2, RTCA, S1PR5, SAA1, SAP18, SBDS, SCARB2, SCOC, SECTM1, SELENOI, SELENON, SELPLG, SEMA4F, SEMA6D, SERPINA1, SERPINB10, SERPINE1, SETMAR, SFPQ, SFRP1, SFRP5, SFTPA1, SGK2, SH2D4B, SHISA5, SIGMAR1, SIK2, SIRPA, SKA2, SLA2, SLAMF1, SLC1A4, SLC22A23, SLC25A44, SLC25A51, SLC2A1, SLC2A2, SLC2A5, SLC30A7, SLC31A2, SLC34A1, SLC35A3, SLC35A5, SLC4A7, SLC66A3, SLC6A20, SLC6A7, SLC71A2, SLC7A6, SLCO1A2, SMAD5, SMCP, SMTNL2, SMYD1, SMYD2, SNAPC1, SNN, SNU13, SNX20, SNX3, SOBP, SORBS2, SORL1, SORT1, SOX10, SP140L, SP7, SPN, SPNS1, SPP1, SPRY2, SRSF2, ST3GAL6, STC1, STING1, STIP1, STK38, STMN2, STN1, STX12, SULT1C4, SUV39H1, SYDE1, SYPL1, SYT13, TAPBPL, TBC1D17, TBC1D20, TBC1D22B, TBC1D7, TBCC, TBX20, TDG, TENT5D, TFB1M, TFE3, TFF3, TGOLN2, THAP11, THAP6, THBD, THBS1, TIMM10B, TLR10, TMED5, TMEM120B, TMEM129, TMEM139, TMEM177, TMEM237, TMEM41A, TMEM50B, TMEM81, TMTC4, TNS4, TOMM20, TPD52, TPD52L2, TRAF7, TRAPPC2L, TRARG1, TRIM10, TRIM21, TRIM9, TRIP10, TRMT5, TRPS1, TRUB2, TSC22D1, TSC22D2, TSEN15, TSPAN1, TSPAN6, TSPEAR, TSPYL4, TTC4, TTPAL, TUBA1A, TUBB4A, TYK2, UBAC2, UBE2R2, UBE2W, UBR7, UCK1, UQCC2, UQCRC2, USP18, USP27X, UTP6, VMA22, VPS26C, VPS36, VPS45, VPS52, VSIG1, VTCN1, VWA2, VWA3B, WDR18, WDR43, WDR48, WDR77, WIPF1, WNT3A, YAP1, YIPF5, YIPF6, YTHDF1, ZBTB1, ZBTB8A, ZBTB9, ZC4H2, ZCCHC3, ZCCHC9, ZDHHC14, ZMAT3, ZMAT4, ZNF148, ZNF263, ZNF266, ZNF3, ZNF410, ZNF420, ZNF451, ZNF48, ZNF502, ZNF706, ZNF713, ZSCAN2

Column: pone.0249406.s001.xlsx-2397-5p-Unnamed_1
Genes (276): ABCD4, ABR, ACSS3, ACTN2, ACVR1, ADGRD1, ADIG, ALDH1L1, ALPK2, ANKRD40, ANTXR2, ANXA8, ARHGAP18, ARHGEF7, ARL6IP4, ARMCX3, ASAP1, ATL3, ATP6V0A1, ATP6V1G1, BABAM1, BATF, BPIFC, BTBD19, BZW2, C1QC, CAST, CCDC180, CCDC88B, CCDC88C, CCR7, CCT3, CD247, CD46, CILK1, CLIC3, CMC1, CNOT9, COCH, COG4, CRP, CRY2, CXCL13, CYP11A1, DAP, DBT, DBX2, DCPS, DDX19A, DHX32, DLGAP3, DLX1, DMD, DNAJC11, DNAJC18, DUSP10, EIF2AK3, ELAC2, ELMO2, EME1, ENTPD6, EPHX1, ERCC6L2, ERG, ERMP1, ETV5, EVA1B, EXOSC10, EXTL3, FBH1, FBXL22, FDFT1, FEN1, FITM2, FNBP1, FOLH1, FOXJ2, FRZB, GBGT1, GGA2, GJB2, GJB3, GLRX3, GLTP, GMEB2, GNG4, GPR162, GRB10, GRHL1, GSKIP, H2AX, HAND1, HARBI1, HARS1, HARS2, HMG20A, HNF4G, HOXA9, HPCAL1, ID3, IFRD2, IGF2BP3, IGFBP3, IGFBPL1, IKZF5, ILDR2, IQCE, IRF9, ISY1, ITPKC, KCNH3, KCNJ2, KDR, KIF5C, KLHL18, KRT80, KRT86, LAT, LEP, LHPP, LHX3, LMNTD2, LNP1, LPAR3, LRATD1, LRPAP1, LRRK1, LTB4R, LYSMD1, MAGI3, MAK16, MAP2K4, MAPK14, MARCHF8, MARF1, MCC, MEAK7, MGRN1, MIA3, MLIP, MOB3A, MOCS1, MPZ, MRPL53, MRPS34, MTARC2, MTHFR, NBL1, NDUFAB1, NEK9, NENF, NFE2L1, NFIC, NIPAL2, NKAPL, NOL12, NPEPL1, NPTX2, NUDT5, OCIAD2, ODAD3, OVOL2, PACSIN1, PCDH1, PCSK1, PCTP, PDE8A, PEA15, PFKFB2, PGS1, PHF19, PHF7, PHLDA1, PHOSPHO1, PIM3, PINK1, PITPNB, PLA2G12A, PLA2G4F, PLIN3, PLPP2, POLD3, POMT1, PON1, PPA2, PPAN, PPDPF, PPIL4, PPM1M, PPP1R14D, PPP1R35, PSAP, PSMD11, PTK2, RAB15, RAD23A, RAPGEF1, RASL10A, RBM5, RBX1, RCBTB2, RCC1L, RDH8, RDX, RER1, RFX2, RILPL2, RIPK4, RNF166, RRAGB, RUNDC3A, RUNDC3B, SARAF, SCARA5, SCD5, SCN4B, SCYL3, SELENON, SERPINB5, SEZ6L, SH2D2A, SH3GL2, SHISA5, SIAE, SIK2, SKA3, SLC11A1, SLC22A1, SLC25A25, SLC25A42, SLC28A1, SLC37A2, SLC48A1, SLC66A3, SLC9A6, SNX12, SPIN1, SRM, STS, STX18, SUPT4H1, SYNGAP1, TAGLN3, TCN2, TGFBR1, TIMM22, TLE3, TMEM138, TMEM140, TMEM184B, TMEM229B, TMEM97, TMX4, TNRC6B, TOLLIP, TPK1, TRPS1, TSKU, TSNAX, TUBAL3, UNC93B1, USP10, VASH1, VCAM1, VPS33A, VPS4A, VSTM2L, WDR1, WDR45B, WLS, XAF1, YJU2, ZFP36L1, ZNF750, ZSCAN2, ZW10

Column: pone.0249406.s001.xlsx-2397-5p-Unnamed_2
Genes (1138): AACS, AADAT, AARD, ABAT, ABCA3, ABCB8, ABCC5, ABCD3, ABCE1, ABCG1, ABHD17A, ABHD6, ACADM, ACBD4, ACBD7, ACE2, ACIN1, ACLY, ACOT13, ACSS1, ACVRL1, ADAM19, ADAM23, ADCY6, ADCYAP1, ADD2, ADGRD1, ADORA3, ADRB3, AFG3L2, AFMID, AGPAT1, AHCYL1, AHCYL2, AKAP10, AKAP6, ALDH5A1, ALKBH1, ALPL, AMIGO1, ANGPTL4, ANK3, ANKRD12, ANKRD27, ANKRD35, ANKRD54, ANKRD65, AP1G2, AP1M2, AP3S2, AP5B1, APLP1, APOBR, APOD, APPBP2, APRT, ARHGAP10, ARHGAP35, ARHGEF2, ARHGEF7, ARL11, ARRB1, ARVCF, ASB5, ASCC1, ASCL2, ASH1L, ASPH, ATAD1, ATAT1, ATF6B, ATG101, ATL3, ATP1B4, ATP2A3, ATP6V0A1, ATP6V0D1, ATP6V0E2, ATXN7L3, ATXN7L3B, B3GAT1, B3GNT3, B4GALT7, BABAM1, BABAM2, BACH2, BAD, BAG1, BAHCC1, BAIAP2, BATF3, BAZ1B, BAZ2A, BBS2, BBX, BCAM, BCAS4, BCAT2, BCKDK, BCL2L2, BET1L, BLVRA, BMS1, BOLA1, BORCS5, BRAF, BRF1, BTC, C1GALT1, C1QTNF3, C1QTNF6, C1R, C7, CA13, CA5B, CALCOCO2, CALHM2, CAMK2A, CAPN5, CAPS, CARD10, CARD6, CARF, CARNS1, CASC3, CASP9, CASZ1, CAVIN1, CAVIN4, CBR4, CBS, CC2D1B, CCAR2, CCDC116, CCDC12, CCDC120, CCDC127, CCDC171, CCDC3, CCDC8, CCDC85C, CCDC90B, CCDC97, CCL11, CCL14, CCL4, CCND3, CCNDBP1, CCNI2, CCNL2, CCNT2, CCS, CD151, CD300LB, CD82, CD8B, CD99L2, CDAN1, CDC25B, CDC42BPG, CDC42EP1, CDC42EP3, CDC42EP4, CDC42SE1, CDK18, CDK2AP2, CDNF, CDR2, CDSN, CEACAM1, CEACAM19, CEND1, CENPI, CEP19, CERS3, CERS5, CFAP73, CFL1, CFL2, CGN, CGREF1, CHD2, CHD3, CHD4, CHD5, CHEK2, CHERP, CHN1, CHORDC1, CHRAC1, CHRNA1, CHST15, CHTF8, CHURC1, CIAO1, CIPC, CIRBP, CITED4, CLCA4, CLCN1, CLDN19, CLIC2, CLTB, CLUL1, CNBP, CNOT9, CNR2, CNTN1, COBL, COG8, COL17A1, COMTD1, COPG1, CORO2A, CPAMD8, CPEB4, CPLX3, CR2, CRHR2, CRISPLD2, CRLF3, CRP, CSDC2, CSE1L, CSF1R, CSF3, CSNK2B, CSPG5, CSRNP1, CTCF, CTCFL, CTH, CTNND1, CTPS1, CTSF, CTU1, CUEDC1, CWC25, CX3CR1, CXCR3, CYB5B, CYB5R1, CYB5R3, CYP19A1, CYP2B6, CYP2R1, CYP2U1, DAB2, DBF4, DBNDD1, DBP, DCPS, DCT, DCTN4, DCXR, DDHD1, DDIT4L, DDX1, DDX31, DDX39B, DDX49, DDX52, DENND1A, DES, DEXI, DFFA, DFFB, DGAT2, DGKD, DHCR7, DHFR, DHRS11, DHX32, DHX38, DHX58, DLGAP3, DLX3, DMTF1, DNAH11, DNAJB6, DNAJC11, DNAJC12, DNAJC16, DNAJC27, DNAJC30, DNASE1, DNASE1L2, DOK2, DPH1, DPH3, DPYSL3, DRC4, DSC1, DSG2, DSP, DTNA, DUOXA1, DUS1L, DUSP10, DUSP18, DUSP26, DUSP7, DUSP9, DZIP1, E2F5, EAPP, ECEL1, ECM1, EDEM1, EDF1, EEF1AKMT3, EFCC1, EFEMP2, EFHD1, EGR1, EIF2AK1, EIF2B1, EIF3B, EIF4A1, EIF4EBP3, EIF4H, EMC10, EMC3, EMID1, ENO2, ENOX1, ENTPD5, EP400, EPHA4, ERBB3, ERCC6L2, ERGIC1, ERLIN1, ESD, ESS2, ETS2, EVC2, EXOC2, EXOC3, EXTL1, F8, FAABTP, FAM124B, FAM131A, FAM161A, FAM167A, FAM32A, FAM3A, FANCI, FAR2, FARP1, FBXL12, FBXL20, FBXL22, FBXO17, FBXO25, FBXO36, FBXO44, FCHSD1, FCRL1, FEM1A, FGF11, FGF20, FGFR4, FGG, FGR, FHIP2A, FKBP14, FKBP5, FKRP, FLNB, FLRT3, FLVCR2, FOLH1, FOSB, FOXF1, FOXO4, FPGT, FRMD4A, FRMD8, FRS3, FSCN3, FSHR, FSTL1, FSTL3, FTL, FTMT, FTO, FUT1, FXYD6, G6PC1, GAL3ST3, GALE, GALNT17, GALNT6, GAMT, GAP43, GAS7, GASK1B, GATA2, GBE1, GCK, GCOM1, GDPD2, GDPD5, GEMIN7, GET1, GFER, GFI1, GFOD2, GGCT, GGCX, GINS3, GLDC, GLT8D2, GLTP, GLUL, GLYR1, GMEB2, GMNN, GMPPA, GNA12, GNG4, GNG7, GNL3L, GNPTG, GPAM, GPC1, GPR52, GPR65, GPRASP2, GPX3, GPX5, GRK1, GRPEL1, GRWD1, GSG1L, GSPT1, GSTT4, GTPBP1, GYS1, H1-3, H2BC21, HABP4, HADHA, HAL, HAUS2, HCLS1, HDAC1, HDDC3, HDHD3, HEG1, HEMK1, HEPACAM, HEYL, HIF3A, HKDC1, HMGCL, HMGCR, HMGN2, HOOK2, HOXB4, HPCA, HPCAL4, HPS4, HSD11B2, HSD17B3, HSD17B4, HSD3B7, HSPA12B, HSPB2, HSPB6, HSPBP1, HUS1, IBA57, IFT27, IFT54, IFT70A, IGF2, IGF2BP1, IGFBPL1, IKBKG, IL11RA, IL17RB, IL1RN, IL27, IL33, IL36RN, IMPA2, INKA2, INTS4, IPO13, IRF6, ISCU, ISG20L2, ITLN2, ITM2C, ITPR3, ITPRIP, IVD, JAGN1, JAM3, JUP, KANK4, KAT7, KCNA2, KCNAB3, KCNC1, KCNC4, KCNIP2, KCNJ2, KCNMB4, KCTD2, KCTD7, KDELR2, KDM3A, KIAA0319L, KIF2A, KIF3B, KIF3C, KIFAP3, KIT, KLF11, KLF15, KLF4, KLHL29, KLHL36, KLK4, KPNA1, KRT4, KRT75, KXD1, LAMA5, LARS2, LAT, LCORL, LDLR, LEMD2, LETMD1, LHFPL2, LHX5, LIG4, LIN7B, LIX1, LLGL2, LMCD1, LNX2, LOXL4, LRP2BP, LRRC14, LRRC20, LRRC71, LRRC73, LRRTM2, LRSAM1, LSG1, LSP1, LSS, LYAR, LYPLAL1, LYRM2, LYSMD1, MACROH2A1, MAFF, MAG, MAL2, MAP3K1, MAP3K7, MAPK14, MAPK7, MARCHF8, MARVELD1, MASP1, MAT1A, MBP, MCAM, MCC, MDFI, MED9, MEGF10, MEN1, METTL1, MFAP3, MFRP, MFSD1, MFSD6, MGST2, MIA3, MICAL2, MID1, MME, MMP11, MMP15, MOCS1, MOCS2, MORN4, MOSPD1, MPZL1, MPZL2, MRAP2, MRO, MRPL28, MRPL3, MRPL4, MRPL49, MRPL55, MRPS27, MS4A8, MSANTD4, MSLN, MTA3, MTFP1, MTFR2, MTHFS, MTMR2, MTMR4, MTNAP1, MTSS1, MUC15, MXI1, MYADML2, MYF5, MYL1, MYO10, MYO1A, MYO1B, MYO5A, MYOC, MYOF, MYOZ3, MZT1, NACC1, NAGA, NAIF1, NAP1L5, NAPG, NBEAL1, NCAN, NCAPG2, NCEH1, NCKAP1L, NCOA7, NCR1, NCS1, NDRG3, NDRG4, NECAB3, NEDD9, NEIL1, NEK6, NEUROD1, NFIA, NFKBID, NICN1, NIPSNAP1, NKIRAS1, NKX2-1, NKX2-2, NLGN2, NMI, NOCT, NOL10, NOL4, NOL6, NPC1, NPTX2, NSDHL, NSG2, NSUN5, NSUN6, NUDT16L1, NUDT4, NUDT5, NUP58, NXT1, OAS2, OASL, OLFM1, OPALIN, OPCML, OSBP2, OXA1L, OXSR1, P3H1, PADI1, PALM2AKAP2, PANK3, PAOX, PARD6G, PARG, PCDHGC3, PCNX3, PCSK1N, PDCD4, PDCL2, PDE4B, PDE6G, PDGFRB, PDK2, PDRG1, PDXP, PDZD11, PEA15, PEBP4, PEX14, PGAP3, PGK1, PGM1, PGPEP1, PHF20, PHLDA1, PHOSPHO1, PIGV, PIK3IP1, PIK3R6, PILRA, PIM2, PIMREG, PIP5K1A, PIP5K1C, PIPOX, PKIA, PKLR, PLA2G2F, PLAAT5, PLBD2, PLCL2, PLD4, PLEKHA6, PLEKHS1, PLIN1, PLK2, PLPP7, PLXDC2, PMP22, PNKD, POFUT2, POGZ, POLR1A, POLR1G, POLR2C, POLR3GL, POMK, PON2, POP5, POU6F2, PPARGC1A, PPM1N, PPP1CC, PPP1R13L, PPP1R14D, PPP1R16B, PPP1R18, PPP1R3C, PPP2R2A, PPT1, PPT2, PRAF2, PRDM1, PRDX3, PRELP, PRKAG3, PRKCG, PRMT2, PRNP, PRPF38A, PRPH, PRPS1, PRR5, PRR5L, PRRT1, PRSS35, PSMD11, PSMF1, PSTPIP2, PTAFR, PTCD2, PTPA, PTPN5, PTPRK, PTPRN, PTRHD1, PUDP, PUS3, PXMP4, PYGM, QSOX1, RAB11B, RAB1A, RAB27B, RAB29, RAB2B, RAB3GAP2, RAB4B, RAB5A, RAB5C, RAB6B, RAB7B, RAB8B, RABEP1, RAD51D, RANBP10, RANBP3, RAPGEF2, RARA, RASD2, RASSF7, RAX2, RB1, RBM43, RBM46, RBM4B, RCBTB1, RCC1L, RDH12, RDH8, REEP3, RETSAT, RFTN1, RFX1, RFX2, RFXANK, RGS1, RGS7BP, RHBDF1, RHOB, RIC8A, RICTOR, RIPK3, RMND1, RNASEH2C, RNF135, RNF144B, RNF207, RNF214, RNF24, RNF4, RNF43, RNF44, RNPS1, RPA1, RPL35, RPP30, RPRM, RPS19BP1, RSAD1, RSAD2, RTN1, RUVBL1, RXRB, S100A13, S1PR2, S1PR3, S1PR5, SAMD3, SAPCD1, SARM1, SASS6, SCAMP4, SCAMP5, SCFD2, SCG3, SCLT1, SCN4B, SCO1, SCP2, SDHAF1, SDHAF2, SDS, SEC22B, SEC31B, SELENBP1, SELENON, SELPLG, SEMA4F, SEMA6D, SENP2, SEPTIN3, SERPINB6, SERPINB9, SERPINE1, SERTAD3, SFRP1, SFTPA1, SFXN2, SFXN4, SGCA, SGCE, SH2D2A, SH2D3C, SH2D4A, SHARPIN, SHISA5, SIK2, SINHCAF, SIRPA, SIRT3, SIRT4, SKAP2, SKOR2, SLA, SLA2, SLC16A3, SLC17A7, SLC17A9, SLC1A1, SLC22A23, SLC25A19, SLC25A26, SLC25A29, SLC25A34, SLC25A38, SLC25A41, SLC29A1, SLC2A8, SLC30A2, SLC30A4, SLC31A1, SLC35E2B, SLC35F5, SLC37A1, SLC37A2, SLC37A4, SLC38A10, SLC38A12, SLC38A5, SLC38A7, SLC39A5, SLC3A2, SLC43A3, SLC44A2, SLC46A1, SLC46A2, SLC48A1, SLC61A1, SLC68A1, SLC6A1, SLC6A13, SLC6A2, SLC7A6, SLC8B1, SLC9A6, SLCO2B1, SMIM1, SMPD1, SMURF1, SMYD1, SNAP29, SNAPC5, SNCAIP, SNED1, SNN, SNRNP200, SNRNP25, SNX12, SNX22, SNX5, SNX9, SORL1, SP140L, SP2, SPAG7, SPATA4, SPATA7, SPATS2, SPEF1, SPI1, SPIN1, SPN, SPRY4, SQSTM1, SRPRB, SRSF1, SRSF6, ST14, ST3GAL1, ST6GAL1, ST6GAL2, ST6GALNAC5, ST8SIA4, STAR, STK3, STK38, STMN3, STPG1, STRADA, STRAP, STX5, STXBP1, SULF2, SUMF1, SUPT4H1, SUSD2, SUSD4, SV2B, SWI5, SYCE1, SYNDIG1L, SYS1, TACR2, TAF8, TAMALIN, TBC1D10C, TBC1D20, TBC1D22B, TCHHL1, TCHP, TCTN1, TEAD2, TEAD3, TENT4A, TERF1, TERF2IP, TFAP2C, TFCP2, TFF2, TGFB1I1, TGFBR2, TGFBRAP1, TGM2, TGM3, TH, THAP8, TIA1, TLCD5, TLE3, TM9SF4, TMCC1, TMED3, TMEM140, TMEM169, TMEM184A, TMEM234, TMEM25, TMEM278, TMEM43, TMEM51, TMEM59L, TMEM81, TMEM86B, TMEM8B, TMEM9, TMEM97, TMSB10, TNFAIP1, TNFAIP8, TNFSF14, TOB2, TOM1L2, TOMM70, TPM2, TPM3, TPSAB1, TPST1, TRA2A, TRAF1, TRAIP, TRAPPC11, TRAPPC6A, TRARG1, TRIB1, TRIM11, TRMT5, TSPAN11, TSPAN14, TSPEAR, TSPYL1, TSPYL4, TTC19, TTC22, TTC4, TTC9, TTLL12, TTPAL, TXNIP, UAP1, UBA5, UBE2Q1, UBE2Z, UBR7, UCK1, UNC13B, UNC5C, UNG, UPK1B, UQCC1, UQCRC2, USF2, USP20, USP24, USP6NL, UTP15, VAMP5, VASN, VCF1, VEGFB, VPS36, VRK3, VSIG1, VSTM2L, VTA1, VWA1, VWA2, VWA3B, WDR44, WHAMM, XPO7, XRN2, YIPF2, ZACN, ZBTB9, ZC3H12A, ZC3H18, ZC4H2, ZCCHC12, ZFAND3, ZFAND4, ZFP36L1, ZFYVE27, ZGPAT, ZMYM3, ZNF142, ZNF19, ZNF304, ZNF317, ZNF385A, ZNF391, ZNF420, ZNF483, ZNF502, ZNF512, ZNF521, ZNF527, ZNF668, ZNF704, ZNF710, ZNF777, ZRANB3
